Gene lists read by software from the paper's tables and supplementary files (Rummagene). Names were converted to human gene symbols, whatever the organism studied; row order is not kept.

Genes (232): GABRA6, LHX2, NTF3, TCTN3, HACE1, TG, GRB2, SETDB2, WSB1, MYOZ2, SANBR, ABCB1, GLP1R, TBX20, ZC3H14, SRSF11, STAU1, ASTL, CALB1, PTPN1, CD59, SNAP29, EMC7, LRPAP1, GFPT1, SMC6, COL9A1, LRRC40, LMX1B, ABCD3, DACH1, BMERB1, PCNA, GABRA1, RCBTB2, MYLK, CSRP2, YDJC, SRA1, VPS41, DBR1, ZMAT5, CITED2, PTHLH, RNF114, STXBP3, NR5A2, REL, GABRB3, KPNA3, HMGCL, SLC2A8, S100B, ID4, PHF11, COL4A2, PNRC2, PSEN1, CYP19A1, VAV3, PEX13, EMC2, TMEM230, RAB28, SLC23A2, CAMK2D, USP34, RCAN3, KLHL2, RASSF2, AP1G1, COL4A1, NOVA1, EPB42, NDE1, COL12A1, RAN, DPF3, RNASET2, DMD, EPHA1, MYH11, EPHA7, BMP10, RSU1, SIRT5, ZBTB34, PARD3, C2orf69, EIF4EBP3, SLC12A4, KIF13A, C2CD2L, ZYX, METTL14, IFNLR1, STX2, MMP16, GGA3, MED31, ARHGAP29, PPP2R2A, SVIP, MYOM2, HERC2, STXBP6, LYPLAL1, HIC2, NUP85, ANGPTL2, SBF2, SLC71A1, CRYAB, PHF20L1, NEUROG2, CDH4, RMDN1, C1S, MSMO1, PLCB4, DPH6, OSGIN1, ADARB1, SDK1, KCTD9, MSGN1, RHOJ, KCNIP4, BAZ2B, TENM2, CD9, EYA2, PEX2, BTBD9, SEPTIN7, NFU1, TIPE3, DAAM2, SLC9A8, ARL11, HENMT1, GDF5, AVEN, NSMCE2, IL22RA1, FANCF, PSMD12, CACNG4, PARD6B, NOL11, DIO2, FABP2, CDS2, ZDHHC17, ZBTB43, ATP6V0D2, PEDS1, CPB1, NLGN4Y, WWC1, NRG4, PEX5, GABRB2, PDE5A, ANO3, FIBIN, WWP1, CCDC80, VSNL1, NCBP2, FMN2, SASS6, RUNDC3B, SNAI1, JMJD7, ESR1, USP53, LCORL, UQCR10, SLC16A7, SATB2, COL10A1, UBE2L3, CDH12, CEBPB, GABRG2, GNRH1, SLC35A3, ATG3, RB1, DNAAF11, MSN, ARHGAP25, OTUD6A, NBN, WDSUB1, SRSF10, RBL2, ADAMTS18, POC1B, RIMBP2, RYR3, PUS10, EBF2, EPAS1, FGF14, RALYL, CAB39L, HSPB2, DPEP2, FBXW2, MARF1, KCNMA1, ITGA6, NOS2, LYPLA2, CACNG1, TYW5, KATNBL1, PDK1, FBXO22, LSS, TLL1, CHRM5, RNF182, SPATA2, MRPS7, AKTIP, AGTR1, DENND1A, NUDT7, COL22A1
Column: VMS3-11-e70074-s003.xlsx-WLH-Unnamed_1

Genes (123): FOXM1, ITGB2, EPB41L1, EIF4EBP3, PPP2R2A, HBEGF, SNAI1, ARMC7, GRB2, NTF3, GNAO1, TEAD4, HSDL1, CACNG4, SLC71A1, CLPS, SLC12A4, MEOX2, SOX5, PLA2G4A, BAZ2B, ETV1, FANCF, CD9, SPTBN1, PRNP, PPT1, RNF114, KCTD9, SLC35A3, STAT1, EBF2, DNAAF1, PFDN1, UBE2L3, SLC23A2, PADI3, LHX8, GGA3, DBR1, STAT4, PSMD12, AMY2A, GPAT4, GLI3, GLS2, SANBR, REL, FBXL8, C2CD2L, BNIP3L, ESRP2, MED31, JPT1, LMX1B, CACNG1, TENM1, PTGS2, NUP85, DPH5, NOL11, BMP10, LSS, IL22RA1, ADARB1, AP1G1, SPATA2, FKBP5, GNRH1, DPEP2, HIC2, HSF4, MMP2, LIN7C, UBE2N, ODR4, PADI1, SUMO2, PTPRS, SEPTIN5, HMGCL, IFNLR1, OSGIN1, GOLGA7, NEFM, MRPS7, SGF29, PKP4, PEX13, CDC14A, LYPLA2, BCL11A, PUS10, RPL11, NFU1, TOP3B, SLC9A8, S100B, SASS6, SVIP, PNRC2, PADI2, COL6A2, PCNA, SLC6A2, CDS2, COL6A1, SLC30A7, NOS2, ARHGAP25, RASSF2, ARMC8, YDJC, LHFPL5, PRKCA, SRSF10, PEDS1, GFPT1, BDNF, CEBPB, DPYSL2, TMEM230, ANGPTL2
Column: VMS3-11-e70074-s003.xlsx-LA-IR-Gene_name

Genes (98): PAFAH1B1, PFDN1, EGFR, ADARB1, ZBTB34, COL6A2, TEAD4, SNAI1, DBR1, SASS6, PSMD12, OSGIN1, ZBTB43, IL22RA1, NOL11, BAZ2B, LMX1B, YDJC, FOXM1, PRNP, GLP2R, RNF114, DPEP2, CD9, MMP2, UBE2V1, CDS2, SLC71A1, IRX2, DPYSL2, GPAT4, EGR1, S100B, NEFM, DBT, SPATA2, EPB41L1, LPCAT2, TLR2, REL, KCNMA1, BDNF, BCL11A, SLC35A3, FANCF, PPP2R2A, PCNA, SLC30A7, MED31, C2CD2L, PTPRS, RCAN3, SLC9A8, COL6A1, SANBR, GFPT1, NFU1, NOVA1, SLC12A4, AAR2, PRKCA, SPTBN1, ANO3, CACNG4, SRSF10, LSS, TICAM1, KCTD9, PLA2G4A, FIBIN, TMEM230, MYDGF, SFRP2, ETV1, ARMC8, PNRC2, PEX13, UBE2L3, NOS2, SLC23A2, IFNLR1, PEDS1, NTF3, TIPE1, GNRH1, LHX8, BNIP3L, EBF2, CEBPB, PUS10, BMP10, DPH5, SOX5, GRB2, RASSF2, CACNG1, ARHGAP25, PTGS2
Column: VMS3-11-e70074-s003.xlsx-LR-AF-Unnamed_1

Genes (129): STAT4, ANO3, BECN1, SPHKAP, SVIP, FTCD, ADAM9, NTF3, SASS6, IFNLR1, PADI3, EGFR, AAR2, MED31, EVI2A, ZBTB34, DPYSL2, RASSF2, SLC35A3, GRB2, HIC2, SNAP29, STXBP6, SPATA2, GPAT4, ZBTB43, ANGPTL2, PSMD12, KCTD9, CLPS, GOLGA7, KIF18A, PTPRS, ITGB2, AP1G1, MSN, MYDGF, COL6A2, ELOA, PPP2R2A, PARD6B, NUP85, PUS10, WSB1, PCNA, FANCF, DHODH, PRKCA, WDSUB1, ESRP2, JPT1, FGFR1, MRPS7, C2CD2L, CACNG4, PTPN1, TICAM1, OSGIN1, PSME3, LMX1B, PPT1, GNRH1, GLI3, LSS, AMY2A, SLC23A2, CCL20, NOVA1, KCNMA1, ARHGAP25, PLA2G4A, STAT1, REL, CEBPB, SUMO2, NFU1, PEDS1, NEFM, LHX5, LHFPL5, LYPLA2, BNIP3L, GGA3, CDS2, MRPS25, PADI1, RPL11, PEX13, PFDN1, BCL11A, ADARB1, BMP10, BDNF, CD9, LHX8, RBM19, TRH, IRX2, TIPE1, HMGCL, DHX38, UBE2V1, GLS2, PNRC2, SNAI1, S100B, SLC12A4, SLC71A1, EBF2, PLEKHA2, CACNG1, SANBR, TMEM230, SDSL, UBE2L3, GFPT1, SLC9A8, XPO1, NOL11, SRSF10, PTGS2, PRNP, SLC6A2, USP34, EGR1, BAZ2B, RNF114, IL22RA1, EPB41L1
Column: VMS3-11-e70074-s003.xlsx-IFN-Gene_name

Genes (148): HOXA13, HOXA9, METTL14, ANO5, PSMA5, IL7, SNAP29, FZD1, AAR2, PPP2R2A, EYA4, IL5, GSPT2, PPP2CA, TBPL1, SKP1, ANKRD26, CACNG1, CPNE1, PBRM1, SDHB, FABP2, NFS1, SLC12A4, AXIN2, OSGIN1, UQCC5, RPL8, VRK1, SARS1, RRN3, PRKCA, HOXA11, BCL11A, TNFAIP1, KIF3A, HOXA3, HOXA5, EPB41L1, MYOZ2, PARK7, L3MBTL1, ITGB2, PKIA, PSMD12, LSM8, GNA11, RBM12, PEX13, APOH, RAB8A, JAZF1, PADI1, AP1M1, ANGPT2, HOXA4, SLC17A6, RCC1L, LYRM9, SRSF6, DNAJC6, NCLN, PRNP, HOXA10, SEC24A, JAK1, TMEM230, BNIP3L, S100B, RAP1GAP2, PADI2, PADI3, COL6A1, IL4, TAX1BP1, IRF1, MRPS16, NFU1, NDUFA9, AHCY, LHFPL5, COL6A2, VWF, SAR1B, FANCF, EVI2A, MCPH1, IGF2BP3, TCF21, MVB12B, HOXA6, CDS2, HSDL1, USP34, CEP112, CAMLG, PLA2G4A, CPPED1, REL, SANBR, C2CD2L, GNRH1, RSL1D1, HIBADH, FKBP5, ST7, LMX1B, DDX3X, CLPS, NUFIP1, USP53, IL13, GFPT1, TFEB, SLC23A2, BST1, NOL11, PPIF, CACNG4, GPALPP1, MALSU1, EBF2, FIBIN, ANO3, PGC, PDE5A, GNAI3, SGK1, LSS, KCTD9, HOXA7, DDX46, RTN4, MICAL1, DNAAF1, CYRIA, CASTOR2, PCBD2, VDAC1, FGFR1, SLC22A5, ROMO1, UNC5B, PCNA, TCF7, DPYSL2, RASSF2, PUS10
Column: VMS3-11-e70074-s003.xlsx-LR-PK-Gene_name

Genes (111): FIBIN, RASSF2, NRXN1, KCTD9, BDNF, SNAP29, HMGCL, ELOA, ANGPTL2, PRNP, SVIP, NTF3, BCL11A, FOXM1, SLC9A8, GNRH1, SRSF10, GRB2, SNAI1, SLC2A14, ARHGAP25, KIF18A, BNIP3L, PADI1, C2CD2L, EBF2, TENM1, PTPN1, STAT4, FTCD, CDS2, NFU1, PADI3, JPT1, GBX1, SPATA2, SLC6A2, USP34, PPT1, REL, RIMBP2, HIC2, COL6A1, TEAD4, S100B, CACNG4, EPB41L1, LYPLA2, SLC12A4, ZBTB34, PTPRS, DPEP2, MRPS7, PPP2R2A, PAFAH1B1, NOL11, COL6A2, PRKCA, MRPS16, YDJC, MSN, SANBR, IL22RA1, SLC23A2, STX7, CD9, UBE2V1, PUS10, OSGIN1, PCNA, PEX13, NANOG, PFDN1, LPCAT2, LMX1B, CACNG1, MED31, ANO3, RPL11, RNF114, LSS, PEDS1, KCNMA1, ABCF2, GOLGA7, GGA3, UBE2L3, GFPT1, WSB1, PADI2, CEBPB, IFNLR1, STAT1, ITGB2, PSMD12, AMY2A, GPAT4, NEFM, LIN7C, PNRC2, ARMC7, NUP85, TMEM230, MOXD1, DPYSL2, ZBTB43, SUMO2, MMP2, FANCF, SDHB, BMP10
Column: VMS3-11-e70074-s003.xlsx-ZAH-Gene_name

Genes (113): S100B, WSB1, PEX13, DHX38, GGA3, OSGIN1, COL10A1, DPYSL2, BMP10, BCL11A, TRH, KCNMA1, PUS10, LYRM9, UBE2V1, SFRP1, CEBPB, BAZ2B, CTSO, ESRP2, RASSF2, GOLGA7, CD9, XPO1, LHX8, NKX6-2, ELOA, DHODH, MRPS25, GPAT4, NTF3, MSN, RTN4, B3GALT1, ANO3, PPP2R2A, PFDN1, ADAM9, MRPS7, USP34, SLC6A2, EVI2A, LIN7C, SNAI1, HMGCL, PEDS1, AAR2, PNRC2, SPTBN1, SRSF10, LSS, NFU1, AP1G1, YDJC, SANBR, RNASE6, ANGPTL2, PARD6B, SEMA3A, PTPN1, MED31, SLC12A4, PPT1, TMEM230, COL6A1, SUMO2, NEFM, LYPLA2, FIBIN, DPEP2, SLC71A1, BNIP3L, NUP85, NR2C2, RPL11, PLA2G4A, COL6A2, GRB2, ZBTB43, UBE2L3, IL22RA1, PEX2, SASS6, BDNF, ARHGAP25, GDF5, IFNLR1, CLPS, EBF2, EPB41L1, LHFPL5, PTPRS, EIF4EBP3, CDS2, PTGS2, ZBTB34, SLC2A14, SLC23A2, FOXM1, NANOG, C2CD2L, JPT1, GFPT1, REL, RNF114, NRXN3, LMX1B, FANCF, HIC2, SLC35A3, TEAD4, GLP2R, PCNA
Column: VMS3-11-e70074-s003.xlsx-AZD-Gene_name

Genes (115): IL22RA1, ABCF2, PPP2R2A, MMP2, NOS2, NOL11, GFPT1, RNF114, SLC35A3, STAT4, SLC23A2, DPYSL2, EGR1, EGFR, HBEGF, HIC2, OSGIN1, PEDS1, ERCC4, CDS2, BECN1, TIPE1, RUNDC1, DHX38, GGA3, PLA2G4A, BAZ2B, MYDGF, S100B, CEBPB, AMY1A, SLC71A1, PADI3, C2CD2L, BMP10, WDSUB1, VOPP1, FTCD, NUP85, LHX5, DPH5, BRCA1, ANO3, PPIP5K1, GLP2R, GRB2, GNRH1, ODR4, LHX8, LSS, SUMO2, NTF3, TICAM1, RPL27, KCTD9, PTGES3L, UBE2V1, PUS10, PTPRS, CACNG4, ZBTB34, SPATA2, ANGPTL2, EBF2, WSB1, NFU1, ARHGAP25, DBT, GLS2, COL6A1, MSN, USP34, EPB41L1, AARSD1, PTGS2, PFDN1, DPEP2, DHODH, STAT1, PTPN1, SLC17A6, JPT1, PCNA, PSMD12, ANO5, CD9, PRKCA, RTN4, KIF18A, CACNG1, LMX1B, ESRP2, BNIP3L, FIBIN, SNAI1, SLC12A4, AP1G1, SDSL, ZBTB43, SANBR, NANOG, MRPS7, SCLY, IFNLR1, COL6A2, BCL11A, SASS6, NEFM, SVIP, LIN7C, SLC35G2, SLC2A14, FBXL8, RND2, FANCF
Column: VMS3-11-e70074-s003.xlsx-TBZ-Gene_name

Genes (130): SRSF10, STAT1, MMP2, NFU1, PNRC2, REL, PLD5, FKBP5, AMY2A, MSN, ARHGAP11B, PRKD1, DPYSL2, TOP3B, CLPS, SGF29, SLC23A2, NTF3, ACTC1, DNAAF1, FBXL8, AP1G1, TIPE1, SANBR, RAD51AP1, GNRH1, ANO3, GJD2, NOL11, EGR1, S100B, ZBTB43, ABCF2, MANSC1, JPT1, SLC35A3, MEIS2, SLC9A8, BAZ2B, PUS10, SPATA2, SEMA3A, LPCAT2, ZBTB34, HSF4, IL22RA1, SASS6, TM4SF1, LHX8, B3GALT1, MED31, MYB, SLC12A4, DPEP2, CDS2, CEBPB, PTPN1, ASTL, WSB1, ESRP2, CD9, DPH6, SCG5, PEX13, UBE2V1, CACNG4, BNIP3L, COL6A1, HIC2, PARD6B, CAVIN2, BDNF, PPP2R2A, GRB2, FOXM1, NUP85, SLC71A1, XPO1, PCNA, GFPT1, SNAI1, SUMO2, NEFM, NOVA1, KCNMA1, GLS2, IFNLR1, LHFPL5, HBEGF, TEAD4, GLP2R, DHX38, TMEM230, PSMD12, USP34, SVIP, BORCS5, C2CD2L, GGA3, ARHGAP25, FTCD, PFDN1, ADARB1, MYDGF, MRPS7, RASSF2, ITGB2, PRKCA, LIN7C, CACNG1, LMX1B, OSGIN1, RNF114, STXBP6, SNAP29, COL6A2, NFKB1, HSDL1, PHF14, DHODH, TICAM1, FANCF, PEDS1, STAT4, EPHA7, KCTD9, GPAT4, GLI3, SLC6A2, EBF2
Column: VMS3-11-e70074-s003.xlsx-SYZ-Gene_name

Genes (118): RPL27, SLC2A8, DPH5, LYPLA2, FANCF, TRH, DHODH, TICAM1, FTCD, SLC30A7, CDR2L, PALMD, AAR2, SLC9A8, IRX2, GFPT1, ITGB2, MYDGF, TMEM230, LSS, SLC12A4, YDJC, EPB41L1, GRB2, ZBTB43, ODR4, NEFM, ARHGAP25, SPATA2, GGA3, ERCC4, MMP2, IFNLR1, ANO3, NOL11, RNF114, PARD6B, RND2, HIC2, DPYSL2, NFU1, GNRH1, SUMO2, CDS2, TIPE1, LMX1B, LPCAT2, HMGCL, CACNG1, UBE2L3, KCTD9, BRCA1, TNFRSF10B, NUP85, PEDS1, RUNDC1, SLC35A3, BAZ2B, SVIP, BMP10, CEBPB, AP1G1, PCNA, MED31, EBF2, OSGIN1, WSB1, PPP2R2A, SRSF10, KIF18A, CHMP7, UBE2V1, ZBTB34, PLA2G4A, KCTD2, FBXW2, COL6A1, RASSF2, RPL11, DBT, PRKCA, OPTC, DHX38, NTF3, CACNG4, PTPN1, SASS6, C2CD2L, ESRP2, PTGS2, LHX8, LOXL2, PNRC2, SLC23A2, PTGES3L, BNIP3L, SPTBN1, IL22RA1, PFDN1, COL6A2, ARMC7, ELOA, ANGPTL2, S100B, MSN, KCNMA1, PPT1, FIBIN, DPEP2, BCL11A, SLC17A6, JPT1, AARSD1, MRPS7, NOS2, PTPRS, SNAI1, SLC71A1
Column: VMS3-11-e70074-s003.xlsx-MHD-Gene_name

Genes (127): UBE2V1, BNIP3L, MED31, NFU1, ADARB1, ANGPTL2, AMY2A, RPL27, DLK1, SGF29, MSN, PTPRS, USP34, NKX2-6, NRXN3, EGFR, SNAI1, PUS10, NOL11, CD9, BCL11A, DPYSL2, HMGCL, PSME3, GFPT1, PFDN1, PTGES3L, S100B, KCTD9, OPTC, LSS, IL22RA1, C2CD2L, SERINC1, TACR3, LMX1B, XPO1, BAZ2B, EPB41L1, AMY1A, VOPP1, SANBR, NTF3, TMEM230, KIF11, BDNF, EBF2, RND2, MARCHF5, OSGIN1, NFS1, RASSF2, GOLGA7, PADI1, DBT, PPP2R2A, ITGB2, ZBTB34, LYPLA2, NLGN4Y, SRSF10, RCAN3, ROMO1, HIC2, NOVA1, GRB2, GSPT2, FANCF, GNRH1, CDS2, AP1G1, PAFAH1B1, LHX8, SLC9A8, PCNA, MMP2, RUNDC1, PLA2G4A, UBE2L3, RSL1D1, GLP2R, PEDS1, GPAT4, SUMO2, EGR1, ZBTB43, BECN1, SFRP1, IFNLR1, TLR2, SPATA2, CACNG4, GDF5, NEFM, COL6A1, SLC17A6, CACNG1, DPH5, PTGS2, SLC23A2, AARSD1, ANO5, PEX13, RNF114, PNRC2, FIBIN, KCNMA1, PRNP, SNAP29, BRCA1, GLI3, REL, ARHGAP25, ANO3, PRKCA, CEBPB, COL6A2, JPT1, PADI3, RRN3, PTPN1, PSMD12, DHODH, WSB1, TICAM1, SEMA3A, DHX38
Column: VMS3-11-e70074-s003.xlsx-SRY-Gene_name

Genes (95): EGR1, LYRM9, PLA2G4A, DPEP2, GLP2R, PEX2, IL22RA1, NTF3, SLC2A8, SLC35A3, UBE2V1, NOS2, PSMD12, AP1G1, DHRS7C, ZBTB43, NFS1, CD9, SLC17A6, LMX1B, EIF4EBP3, LPCAT2, GFPT1, NUP85, ARMC7, CACNG4, ARHGAP25, ZBTB34, IFNLR1, ANO3, KCTD9, SPATA2, HIC2, KIF18A, KCTD2, JPT1, ODR4, C2CD2L, MRPS7, MMP2, MED31, TLR2, DBT, CDS2, SLC71A1, SLC12A4, STAT1, EBF2, LIN7C, VWF, LHX8, SNAP29, WSB1, NOL11, ANGPTL2, SUMO2, GRB2, PRKCA, KCNMA1, RNF114, EPB41L1, FBXW2, GGA3, SLC6A2, DHODH, PEDS1, WDSUB1, CACNG1, ANO5, PTPN1, GLI3, CDR2L, LSS, BCL11A, DHX38, BAZ2B, ESRP2, SNAI1, GLS2, NEFM, BMP10, PTPRS, AMY1A, COL6A1, COL6A2, SASS6, PTGS2, GNRH1, MSN, S100B, HBEGF, STAT4, SRA1, CEBPB, SVIP
Column: VMS3-11-e70074-s003.xlsx-RJF-Gene_name

Genes (168): GFPT1, ANKRD22, PCNA, BRCA1, PTGES3L, EGFR, CACNG1, HGF, UBE2V1, TRHR, UBE2L3, IFIT5, CASP1, SLC23A2, PADI3, INHBA, COL6A2, USP34, AARSD1, HJURP, PTHLH, KCNMA1, SANBR, ZBTB34, DHX38, TAF3, PTPRS, GLP2R, TMEM230, GPAT4, MED31, AKTIP, CH25H, NLGN4Y, GATA3, SRSF10, DENND1A, FBXL8, ZBTB43, CDR2L, RASSF2, PMCH, FOXM1, FZD10, AMY2A, FANCF, THADA, PPP2R2A, RUNDC1, SEMA3A, CDH19, GPR158, FKBP5, RPL27, SLC12A4, DNAAF1, ARHGAP25, ANO3, NEFM, TRIM2, STX7, PRKCA, SEC61A2, PEX13, LHFPL5, PLCB4, ACTA2, FGF3, SPATA2, PFDN1, PUS10, REL, CLPS, PNRC2, MSN, STK17A, GNAI1, HSF4, GRB2, TCTN3, JPT1, RNF182, CEBPB, PTPN1, GLS2, RBL2, NFS1, NTF3, EIF4EBP3, MOXD1, IGF1, VOPP1, DHRS7C, TRPM8, BNIP3L, SLC17A6, ITIH2, COL6A1, NEBL, ARMC7, CACNA2D1, AAR2, FAS, LCORL, RND2, NOC4L, PTGS2, BDNF, CNTN5, ANGPTL2, TIPE1, BMP10, ESRP2, SLC6A2, MND1, NUP42, HSDL1, IFNLR1, SEC61G, NOX4, RNF114, FIBIN, DPEP2, ANO5, DAAM2, LIN7C, TICAM1, AP1G1, NUP85, ADARB1, IL22RA1, ATP5F1C, KCTD2, SPP2, PEDS1, SEMA3C, EBF2, NOL11, PSMD12, GRM5, APP, SNAI1, SLC2A14, TEAD4, GLI3, LMX1B, GNRH1, ITGB2, NUP37, XPO1, S100B, EPB41L1, TYR, PCLO, CD9, PLA2G4A, DHODH, GOLGA7, SLC9A8, KCTD9, SUMO2, SFRP1, OSGIN1, HIC2, MMP2, CACNG4, AMY1A, DPYSL2
Column: VMS3-11-e70074-s003.xlsx-ARI-Gene_name

Paper: PMC11629026
